Paper: PMC9103331 (part 1 of 6)
Gene lists read by software from the paper's tables and supplementary files (Rummagene). Names were converted to human gene symbols, whatever the organism studied; row order is not kept.

Column: 12967_2022_3424_MOESM5_ESM.xlsx-C1-CD4-Table_S3_List_of_signature_genes_expressed_in_CD4_T_cell_subclusters_Related_to_Figure_2
Caption: We reclustered the 16**5**  Additional file 5. Table S3. List of signature genes expressed in CD4+T cell subclusters, Related to Figure 2
Genes (240): ADGRE5, AHNAK, AKAP13, ALG13, AMD1, ANKRD12, ANXA1, ARAP2, AREG, ARF4, ARID5A, ARL4A, ARL4C, ATF4, ATP1B3, ATP2B1, BCLAF1, BHLHE40, BIRC3, BORCS5, BRD2, BTG1, CBLB, CCNH, CCNL1, CCR4, CCR6, CD44, CD55, CD96, CDK17, CDKN1A, CEBPZ, CELF2, CEMIP2, CHD2, CHMP1B, CITED2, CLK1, CMTM8, CNOT6L, CREM, CRIP1, CRYBG1, CSRNP1, CST7, CXCR4, CYCS, DDIT3, DDIT4, DDX24, DDX3X, DDX3Y, DENND4A, DNAJA1, DNAJB1, DNAJB6, DUSP1, DUSP2, EIF1, EIF4A3, EIF4G2, EIF5, ELF1, ELL2, EMB, EML4, EZR, FAAH2, FAM177A1, FAS, FBXO34, FKBP11, FKBP5, FOS, FOSB, FOSL2, FTH1, FUS, FYN, G3BP2, GABARAPL1, GADD45B, GLIPR1, GNG2, GPBP1, GPCPD1, GPR132, GPR171, GPR183, GSPT1, H2AX, H3-3B, HERPUD1, HERPUD2, HEXIM1, HNRNPUL1, HSP90AA1, HSP90AB1, HSPA5, HSPH1, ICOS, IDI1, IDS, IER2, IFNGR1, IFRD1, IL7R, IQGAP2, IRF2BP2, IVNS1ABP, JMJD1C, JMY, JOSD1, JUN, JUND, KDM6B, KLF3, KLF6, KLRB1, LDHA, LDLRAD4, LMNA, LPAR2, LRRFIP1, MAP3K2, MAPK1IP1L, MBP, MCL1, MIDN, MT-ND2, MYADM, NAMPT, NASP, NFKBIA, NR3C1, NR4A2, NR4A3, ODC1, OSBPL8, P2RY10, PAF1, PARP8, PBX4, PDCD4, PDE3B, PDE4B, PDE4D, PER1, PFKFB3, PGAP1, PIK3R1, PLK3, PNP, PNPLA8, POLR2A, PPP1CB, PPP1R10, PPP1R15A, PPP2R5C, PRNP, PRRC2C, PTGER4, RALGAPA1, RANBP2, RBM39, REL, RELB, RGCC, RGS1, RILPL2, RNF125, RNF149, RNF19A, RORA, RPS4Y1, S100A11, SAMSN1, SARAF, SAT1, SC5D, SCML1, SDCBP, SELENOK, SERTAD1, SETD2, SFPQ, SGK1, SH2D2A, SKIL, SLA, SLC2A3, SLC38A2, SLC39A8, SLC7A5, SMAD7, SMAP2, SMARCA5, SMCHD1, SNX9, SOCS1, SOD2, SPOCK2, SRGN, SRSF2, SRSF7, STAT4, STK17B, STOM, SYAP1, SYTL3, TAGLN2, TENT5C, TIPARP, TMX4, TNFAIP3, TOB1, TSC22D2, TSC22D3, TSPYL2, TUBA1A, TUBA1B, TUBA1C, TUBA4A, TUBB2A, TUBB4B, UBC, USP36, VIM, WSB1, YIPF5, YPEL5, YWHAZ, ZC3HAV1, ZFAND5, ZFP36, ZFP36L2, ZNF10, ZNF331, ZNF831

Column: 12967_2022_3424_MOESM5_ESM.xlsx-C2-CD4-gene
Caption: We reclustered the 16**5**  Additional file 5. Table S3. List of signature genes expressed in CD4+T cell subclusters, Related to Figure 2
Genes (136): ACTN1, ADD3, ADH5, AIF1, APBB1, APEX1, ARMH1, ATP5MC1, ATP5MJ, ATP5PO, ATP6V1G1, BEX3, BIN2, C12orf57, C1QBP, C1orf162, CBX3, CD27, CD3D, CDKN2D, CHMP7, CISH, CNN2, CNOT7, CORO1A, CYFIP2, DENND2D, EEF1B2, EEF1G, EIF2S3, EMP3, ESD, EVL, FLT3LG, FNTA, FTL, GIMAP1, GIMAP2, GIMAP4, GIMAP5, GIMAP7, GPSM3, GRAMD1A, HCST, HLA-B, HSPB1, IFITM1, IL16, IMP3, JUNB, KAT8, LAT, LCK, LCP2, LDHB, LDLRAP1, LEF1, LIMD2, LTB, LY9, MAL, MAT2B, MRPS18B, MYC, MYL12A, MZT2B, NACA, NDUFA12, NDUFB1, NELL2, NOSIP, NSA2, NUCB2, PCBP1, PCED1B, PIM1, PRMT2, PTPN6, RGS10, RIPOR2, RPL10, RPL14, RPL18, RPL19, RPL22, RPL24, RPL29, RPL30, RPL32, RPL34, RPL35A, RPL37, RPL5, RPL6, RPL8, RPS10, RPS12, RPS13, RPS14, RPS15A, RPS2, RPS21, RPS23, RPS25, RPS27, RPS27A, RPS28, RPS29, RPS3A, RPS4X, RPS5, RPS8, RPS9, SELENOH, SNRPN, SOCS3, SPINT2, SRP9, SSBP1, STMN1, SUN2, SUSD3, TCF7, TLE5, TMEM204, TOMM6, TOMM7, TRABD2A, TRAF3IP3, TSC22D4, TSTD1, TUBB, U2AF1L4, UCP2, VAMP2, XBP1

Column: 12967_2022_3424_MOESM5_ESM.xlsx-C3-CD4-gene
Caption: We reclustered the 16**5**  Additional file 5. Table S3. List of signature genes expressed in CD4+T cell subclusters, Related to Figure 2
Genes (94): AARSD1, ABLIM1, ALG13, AP3M2, APBA2, AREG, ARID5A, BACH2, BAZ1A, BIRC2, CCR7, CD55, CDK16, CHD1, CRTC3, CRYBG1, CYCS, CYTIP, DDIT3, DDX21, DDX3Y, EEF1B2, FAAH2, FAM177A1, FBXO32, FKBP5, GPR132, HIF1A, HSPD1, HSPH1, IKZF1, IPCEF1, ITK, JMJD1C, LDHA, LEPROTL1, LITAF, LYPD3, MAPK1IP1L, MORC3, MSL3, NAF1, NDFIP1, NPM1, NR1H2, NR4A2, PABPC1, PDCD4, PDE4B, PELI1, PGAP1, PLAC8, PNPLA8, PPP1CB, PTGER4, RAPGEF6, RBMS1, RNF138, RPL9, RPS4Y1, SAMHD1, SARAF, SATB1, SBDS, SC5D, SCML1, SDCBP, SELENOK, SELL, SESN3, SF1, SFXN1, SKIL, SLC2A3, SNAPC1, SNX9, SSH2, STAT3, STAT4, SYTL3, TAF4B, TGFBR2, TMEM243, TOB1, TSHZ2, TXK, UGP2, VAPA, VDAC1, VPS37B, WDR74, YPEL5, ZNF10, ZNF331

Column: 12967_2022_3424_MOESM5_ESM.xlsx-C4-CD4-gene
Caption: We reclustered the 16**5**  Additional file 5. Table S3. List of signature genes expressed in CD4+T cell subclusters, Related to Figure 2
Genes (328): ACAP1, ACTB, ACTG1, ACTR3, ADD3, ADSL, AHNAK, ANP32A, ANXA11, ANXA2, ANXA5, ANXA6, AP1S2, AP2M1, APRT, AQP3, ARF5, ARHGAP30, ARHGAP45, ARPC1B, ARPC2, ARPC3, ARPC4, ARPC5, ARRB2, ATP5F1C, ATP5F1E, ATP5MC2, ATP5ME, ATP5MF, ATP5MJ, ATP5PB, ATP5PD, B2M, BAX, BIN1, BIN2, BLOC1S1, BRK1, BTN3A2, C12orf75, C15orf61, CA5B, CALM3, CAP1, CAPN1, CAPN2, CAPZB, CARD16, CASP1, CASP4, CBLL1, CBX3, CCDC167, CCM2, CD27, CD3G, CD40LG, CD5, CD52, CD82, CD99, CDC25B, CDC42EP3, CDC42SE1, CDK2AP2, CFL1, CFLAR, CHMP2A, CHMP4A, CISH, CKLF, CLIC1, CNN2, CORO1A, CORO1B, COTL1, COX5A, COX6B1, CSK, CSTB, CTDSP1, CTSC, CXCR3, CYBA, DAXX, DBI, DCTN3, DGKZ, DOK2, DRAP1, DSTN, ECH1, EID1, EIF2S2, ELOB, EMP3, ESYT1, EVL, FBXW5, FERMT3, FLNA, FLT3LG, FMNL1, FNTA, GAPDH, GBP1, GBP5, GIMAP1, GIMAP4, GIMAP5, GIMAP6, GIMAP7, GLRX, GMFG, GNB2, GNG10, GNG5, GPSM3, GSTK1, GTF3A, GTF3C6, HCLS1, HCST, HIGD2A, HLA-B, HMGN2, HMGN4, IFITM1, IFITM2, IL10RA, IL16, IL2RG, IL32, IRF9, ITGB1, ITGB2, ITGB7, KXD1, LAMTOR2, LAT, LCK, LCP2, LDHB, LGALS1, LIMD2, LIME1, LIMS1, LSM2, LSP1, LTB, LY6E, LYAR, M6PR, MAF1, MAT2B, MAX, MDFIC, MICOS10, MLX, MRPL34, MRPS34, MTIF3, MYC, MYL12A, MYL12B, MYO1F, MYO1G, NCOR2, NDUFA1, NDUFA11, NDUFA12, NDUFA2, NDUFA3, NDUFB10, NDUFB2, NDUFB3, NDUFB7, NDUFB9, NDUFS7, NECAP2, NEDD8, NHERF1, NME2, NOP10, NOSIP, NPDC1, NT5C, OAZ1, OPTN, P4HB, PCBP1, PCSK7, PDCD5, PDIA6, PFKL, PFN1, PGAM1, PHB2, PHPT1, PIM1, PKM, PLAAT4, PLP2, PLSCR3, POLR1D, PPDPF, PPIA, PPIB, PPM1M, PPP1CA, PPP1R18, PPP1R7, PPP4C, PRDX1, PRELID1, PSMA5, PSMA7, PSMB10, PSMB8, PSMB9, PSMC5, PSMD4, PSME1, PSME2, PTGER2, PTP4A2, PTPN18, PTPN6, PTPRCAP, PYCARD, PYM1, RAC1, RAC2, RBBP4, RBCK1, RBX1, RCSD1, REEP5, RGS14, RGS19, RHOA, RHOF, RHOG, RIPOR2, RNASEK, RNF126, RNF181, RPS27L, RTRAF, S100A10, S100A11, S100A4, S100A6, S1PR4, SASH3, SCP2, SEC11A, SEC11C, SEC61B, SELENOH, SELPLG, SEPTIN9, SH3BGRL3, SH3BP1, SH3BP5, SHISA5, SIT1, SNX17, SNX5, SNX6, SPSB3, SPTAN1, SRP9, SSBP4, STK10, STK38, SUMO2, SUN2, SUSD3, SYNGR2, SYTL1, TADA3, TAGAP, TAP1, TBC1D10C, TBCA, TBCB, TEX264, THEM4, THOC3, TIMP1, TLE5, TMEM14C, TMEM204, TMEM258, TMSB10, TMSB4X, TNFAIP8, TNFSF10, TNIP1, TPM3, TRADD, TRAF3IP3, TRAPPC1, TRAPPC5, TSC22D4, TSPO, TTC39C, TUBB, TWF2, TXN, TXNIP, UBE2I, UBE2L6, UCP2, UQCR10, UQCRQ, VAMP5, VAMP8, VASP, WASHC3, WDR1, XAF1, YWHAH, ZAP70, ZNF706, ZYX

Column: 12967_2022_3424_MOESM5_ESM.xlsx-C5-CD4-gene
Caption: We reclustered the 16**5**  Additional file 5. Table S3. List of signature genes expressed in CD4+T cell subclusters, Related to Figure 2
Genes (537): ABCG1, ABI1, ACP5, ACTB, ACTG1, ACTN4, ACTR2, ADAM10, ADAR, ADIPOR1, AGPAT5, AHNAK, AHR, AKAP13, AKIRIN2, ALDH9A1, ALDOA, ALOX5AP, ANKRD10, ANKRD11, ANKRD28, ANXA2, ANXA5, APOL6, ARAP2, ARGLU1, ARHGDIB, ARHGEF6, ARID4A, ARID4B, ARID5B, ARIH2, ARL6IP1, ARL6IP5, ARPC1B, ARPC2, ARPC3, ARPC4, ATP2B1, ATP5F1B, ATP6V0B, ATP8A1, B2M, BACC1, BACH1, BATF, BAX, BBLN, BCL2L11, BCL3, BIRC3, BLOC1S1, BNIP3L, BPTF, BSG, BTG1, BTG3, BUD31, BZW1, C12orf75, CACYBP, CALM3, CAMK2D, CAP1, CAPG, CAPZB, CARD16, CASP1, CASP8, CBLB, CCDC107, CCDC6, CCNH, CCNL1, CCR4, CCR6, CD2, CD247, CD28, CD3D, CD44, CD53, CD58, CD74, CD82, CD96, CD99, CDK6, CEMIP2, CEP350, CERK, CFAP20, CFL1, CFLAR, CHD1, CHIC2, CHMP2B, CHST11, CIAO2B, CKLF, CLDND1, CLEC2D, CLIC1, CLK1, CMTM3, CMTM6, CMTM7, CNIH1, CNOT6L, CNST, COPE, CORO1A, CORO1B, COTL1, COX5A, COX8A, CREM, CRIP1, CST7, CTLA4, CTSA, CTSB, CTSC, CTSD, CTSS, CXCR4, CYBA, CYRIB, CYTH1, CYTIP, DBI, DDIT4, DDX17, DERL1, DNAJA2, DNAJB1, DNAJB6, DNAJC15, DNPH1, DOCK10, DOCK8, DPP7, DUSP10, DUSP16, DUSP2, DUSP4, DYNC1H1, EID1, EIF3A, EIF4G2, ELF1, ELOB, ELOVL5, EMB, EML4, ENO1, EPC1, EPSTI1, ERP44, ETF1, ETS1, EVI2A, EVI2B, EVL, FABP5, FAS, FGFR1OP2, FHIP2A, FKBP1A, FLNA, FNBP1, FOSL2, FOXO1, FRMD4B, FYN, G3BP2, GABARAP, GABPB1, GADD45A, GALM, GAPDH, GBP2, GBP5, GCHFR, GLIPR1, GLRX, GLUD1, GMFG, GNA13, GNA15, GNAS, GNG2, GNG5, GOLGA8B, GPBP1, GPRIN3, GRB2, GSPT1, GUK1, GYPC, H2AJ, H2AZ2, H3-3A, HAUS3, HBS1L, HCLS1, HERPUD1, HLA-A, HLA-C, HLA-DPA1, HLA-DPB1, HLA-DQB1, HLA-DRA, HLA-DRB1, HLA-DRB5, HMGB2, HNRNPA3, HNRNPD, HNRNPL, HNRNPLL, HOOK3, HP1BP3, HSP90AA1, HSPH1, HTATIP2, ICOS, IDI1, IDS, IFI16, IFI27L2, IFNAR2, IKZF3, IL10RA, IL18R1, IL2RA, IL2RB, IL2RG, IL32, INSIG1, IQGAP1, IQGAP2, IRF1, ISG15, ISG20, ITGA4, ITGB1, ITM2A, IVNS1ABP, JAK1, JARID2, JMY, JPT1, KDM5B, KIF5B, KLRB1, KMT2E, KPNA2, LAIR2, LAP3, LAPTM4A, LAPTM5, LCP1, LDLRAD4, LEPROTL1, LGALS3, LIMS1, LMNA, LMNB1, LPIN1, LPXN, LRBA, LRRFIP2, LSP1, LYST, MAF, MAN1A2, MAP1LC3B, MAP2K3, MAST4, MCL1, MIER1, MOB1A, MRFAP1, MRPL10, MT-CO1, MT1X, MT2A, MTHFD2, MTMR6, MYH9, MYL12B, MYL6, MYO1F, MYO1G, MZT2A, N4BP2L2, NAA50, NAMPT, NAP1L4, NAPA, NCF4, NCKAP1L, NCOR2, NDUFA13, NEDD9, NEK7, NFATC2, NFE2L2, NFKBIZ, NIBAN1, NICOL1, NKTR, NONO, NOP10, NOP58, NR3C1, NR4A3, NSD3, NT5C3A, NUDT21, NUDT5, NUP98, OAZ1, OGA, OGT, OPTN, OSBPL8, OSTF1, P2RY10, PAFAH1B1, PAIP2, PAK2, PARK7, PARP14, PBX4, PBXIP1, PCNX1, PDCL3, PDE4B, PDE4D, PDIA6, PELI1, PER1, PFKFB3, PFN1, PGAM1, PHACTR2, PHLDA1, PHTF2, PIK3R5, PIM2, PIN1, PLEKHA2, PLIN2, PMAIP1, PPM1G, PPP1CA, PPP1R16B, PRDM1, PREX1, PRKDC, PRP4K, PRRC2C, PSMA2, PSMB2, PSMB3, PTPN2, PTPN22, PTPRC, PYHIN1, RAB11FIP1, RAB2A, RAB5IF, RAB8B, RAB9A, RABGAP1L, RAC2, RAP1A, RASA2, RB1CC1, RBPJ, REEP5, REL, RELB, RFTN1, RGS1, RGS2, RHBDD2, RHOC, RHOF, RHOG, RILPL2, RNF145, RNF149, RNF19A, RNF213, ROCK1, RORA, RPS26, RPS27L, RSBN1, RTN3, RTN4, RUNX3, S100A4, S100A6, SAMSN1, SAR1B, SAT1, SCAND1, SDF4, SEC11C, SEC14L1, SEC61B, SELPLG, SEM1, SEPTIN6, SERF2, SERINC1, SERPINB9, SET, SETD2, SF3B1, SGMS1, SH2D1A, SH2D2A, SH3BGRL3, SH3KBP1, SIRPG, SKAP1, SLA, SLAMF1, SLBP, SLC25A3, SLC4A7, SLC7A5, SMAD7, SMAP2, SMC4, SMC5, SMCHD1, SMS, SNX9, SPOCK2, SPPL2A, SRA1, SRGN, SRRM2, SRSF11, ST8SIA4, STAM, STARD7, STING1, STK17A, STK17B, STK4, STX11, SUB1, SUMO1, SUMO2, SURF4, SYAP1, SYNE2, SYNJ2, SYTL3, TALDO1, TANK, TAP1, TAX1BP1, TBC1D4, TENT5C, TERF2IP, TGFB1, THRAP3, TIFA, TIGIT, TLK1, TM9SF2, TMBIM6, TMEM154, TMEM167A, TMEM50A, TMEM59, TMF1, TMOD3, TMSB4X, TNFRSF18, TNFRSF1B, TNFRSF25, TNFRSF4, TNIK, TNIP1, TOMM5, TOX, TPI1, TPM4, TPP1, TRA2A, TRAPPC1, TRAPPC5, TRIB2, TSPAN5, TTN, TUT7, TXN, TYMP, UBB, UBC, UBE2B, UBE2L6, UBE2V1, UBL7, UBXN4, UCP2, UGP2, UHRF2, USP15, USP34, USP47, USP48, UTRN, WIPF1, WNK1, WSB1, YARS1, YWHAB, YWHAH, YWHAQ, YY1, ZBTB1, ZBTB38, ZC3H12A, ZC3H7A, ZFP36, ZFP36L1, ZNF292, ZYX

Column: 12967_2022_3424_MOESM8_ESM.xlsx-C1-B-Table_S6_List_of_signature_genes_expressed_in_B_cell_subclusters_Related_to_Figure_4
Caption: A total of 203**8**  Additional file 8. Table S6. List of signature genes expressed in B cell subclusters, Related to Figure 4
Genes (282): ABLIM1, ADD3, ADK, AFF3, ALG13, AMD1, ANKRD44, AP1B1, APLP2, ARHGAP15, ARL4A, ARRDC2, ATF7IP, BACH1, BACH2, BANK1, BCL11A, BIRC2, BIRC3, BORCS5, BPTF, BRAF, BRD2, BTG1, BTLA, BZW1, CALM1, CAMK1D, CAMK2D, CBLB, CCND3, CCNH, CCNL1, CCR7, CD19, CD22, CD37, CD55, CD69, CD72, CD74, CD79A, CD83, CEMIP2, CENPC, CHD1, CHD2, CHMP1B, CHPT1, CIRBP, CLEC2B, CLEC2D, CLK1, CLMB, COL19A1, CREM, CXCR4, CYTIP, DBI, DDX3Y, DENND4A, DGKD, DUSP1, EEF1D, EIF1AY, EIF1B, EIF3E, EIF4A2, ELF1, ELOVL5, EPC1, ETS1, FCER2, FCMR, FCRL1, FKBP5, FOS, FOXP1, FTH1, GADD45B, GLO1, GNA13, GNB5, GNG2, GPBP1, H3-3A, HERPUD2, HIF1A, HLA-DMA, HLA-DMB, HLA-DOA, HLA-DOB, HLA-DPA1, HLA-DPB1, HLA-DQA2, HLA-DQB1, HLA-DRA, HLA-DRB5, HNRNPA1, HNRNPA2B1, HNRNPDL, HNRNPK, IDI1, IFITM2, IFRD1, IL16, IL4R, INPP5D, INSIG1, IRF2BP2, ISG20, ITPR1, JAZF1, JMJD1C, JUN, JUNB, KDM4B, KDM6B, KLF3, KLF4, KPNB1, LAPTM4A, LAPTM5, LBR, LNPEP, LRRFIP1, LSM7, LY9, LYN, LYST, MANBA, MAP3K8, MBNL1, MED30, MGAT5, MT-ATP6, MT-ND4, MTSS1, MYADM, MYCBP2, MYH9, NASP, NBPF10, NBPF14, NIBAN3, NOP53, NOTCH2, NR3C1, NR4A2, NSD3, NUCLEOLIN, NUP58, ORAI2, OSBPL8, P2RY10, PDE4B, PER1, PHACTR1, PHF3, PIK3IP1, PLEKHA2, PLEKHG1, PLPP5, PNPLA8, PPM1K, PPP1CB, PRNP, PRRC2C, PTGER4, PTMA, PTP4A1, PTPN22, PTPRC, RAB30, RAB8B, RALGAPA1, RARA, RASA2, RASGEF1B, RASGRP2, RBM39, RBM8A, RCSD1, RERE, RESF1, RFTN1, RHOH, RLF, RNASE6, RNF138, RNMT, RPL10A, RPL12, RPL13, RPL15, RPL18, RPL18A, RPL22L1, RPL28, RPL29, RPL9, RPLP0, RPS11, RPS19, RPS23, RPS27A, RPS4Y1, RPS5, RPS9, RPSA, RRM2B, RSL24D1, RUBCNL, S1PR1, SARAF, SATB1, SC5D, SDCBP, SELL, SERTAD1, SESN1, SETX, SF3B1, SIDT1, SKIL, SLC2A3, SLC38A1, SLC44A2, SMAP2, SMARCA2, SMCHD1, SNX2, SNX29, SNX9, SP100, SP140L, SPOCK2, SRSF7, SSH2, STAG3, STAP1, STK17A, STK17B, STK4, STX7, TAF1D, TAMALIN, TCL1A, TENT5C, TGFBR2, TGIF1, THRAP3, TIPARP, TLE1, TMEM123, TMEM131L, TNFAIP8, TSC22D3, TSPYL2, TTC3, TUBA1A, TXNIP, UBE2B, USP12, USP36, USP8, UTRN, VCPKMT, VPS37B, WASHC4, WDR74, YBX3, YPEL5, ZBTB16, ZC3HAV1, ZCCHC7, ZEB2, ZFAND5, ZFP36L2, ZNF10, ZNF318, ZNF331

Column: 12967_2022_3424_MOESM8_ESM.xlsx-C2-B-gene
Caption: A total of 203**8**  Additional file 8. Table S6. List of signature genes expressed in B cell subclusters, Related to Figure 4
Genes (125): ACAP1, ACP5, ACTB, ADGRE5, AHNAK, AKAP13, ALKBH7, ANKRD13A, ARHGAP24, ARID5B, ARL6IP5, ATP1A1, ATP2B1, ATP6V0E1, B2M, BCAS4, BCL2A1, CALM2, CAPG, CCDC50, CD24, CD27, CD44, CD53, CD82, CD99, CDC42, CFLAR, CHCHD10, CLIC1, CMTM6, CNPY3, CORO1B, COTL1, CRIP1, CRYBG1, CTSH, CYRIA, EEIG1, EIF3A, EZR, FNBP1, G3BP2, GAPDH, GPR183, GSPT1, GSTK1, HIGD2A, HLA-A, HLA-C, HLA-E, HLA-F, HSH2D, HSPA8, IDS, ITGB1, KLF6, KMT2E, KRAS, KYNU, LCP1, LITAF, LMNA, LPIN1, LSP1, LY86, MARCKS, MCL1, MICU2, MIDN, MOB1A, MRPL41, MS4A1, NAP1L1, NCF4, NCOA3, NFKBIA, NIN, ODC1, PDE4D, PFN1, PHF1, PIGT, PIKFYVE, PKM, PLP2, POU2AF1, PPP1R15A, PRDM2, PTPN1, RABGAP1L, RAP1A, RGS19, RHOA, RILPL2, RPS14, S100A10, S100A4, SAMSN1, SCIMP, SEL1L3, SMG1, SMIM14, SND1, SRGN, SYNGR2, TAGLN2, TCEA1, THEMIS2, TMX4, TNFRSF13B, TOMM5, TOMM7, TOR3A, TPM3, UBC, UBE2N, VASP, VIM, VOPP1, WIPF1, YWHAB, YWHAH, ZBTB20, ZFP36

Column: 12967_2022_3424_MOESM8_ESM.xlsx-C3-B-gene
Caption: A total of 203**8**  Additional file 8. Table S6. List of signature genes expressed in B cell subclusters, Related to Figure 4
Genes (43): ARSA, CD27, CD63, CRELD2, CST3, DERL3, ERLEC1, FKBP11, FKBP2, HDLBP, HM13, HSP90B1, IFI6, IGLL5, ITM2C, JCHAIN, JSRP1, KDELR1, LGALS1, LMAN1, MANF, MYDGF, MZB1, NPC2, NUCB2, PECAM1, PRDX4, PSAP, RRBP1, S100A11, SDC1, SDF2L1, SEC11C, SELENOM, SPAG4, SPCS1, SPCS3, SSR3, SSR4, TMEM59, TNFRSF17, TXNDC15, XBP1

Column: 12967_2022_3424_MOESM8_ESM.xlsx-C4-B-gene
Caption: A total of 203**8**  Additional file 8. Table S6. List of signature genes expressed in B cell subclusters, Related to Figure 4
Genes (97): ACTB, ACTG1, ANXA4, ARHGDIB, ARPC2, ARPC3, ATP5F1E, BLNK, BLOC1S1, CALHM6, CAT, CD37, CD40, CD52, CD79B, CORO1A, COX6B1, CSK, CSTB, CXXC5, CYB561A3, CYB5A, DYNLRB1, EAF2, EEF1G, FNTA, GAPT, GNG5, HHEX, HLA-B, HLA-DRB1, HMGN2, HVCN1, IER2, IFNGR2, KIAA0040, LIMD2, LTB, LYL1, MYC, MYL12A, NACA, NCF1, NDUFA12, NDUFB3, PCBP1, PDLIM1, PFN1, PLAC8, PLEK, PLEKHF2, PNKD, POU2F2, PPIA, PPP1R18, PSMB10, PSMB8, PTPN6, PTPRCAP, RAC2, RBX1, RP9, RPL14, RPL17, RPL19, RPL26, RPL34, RPL35A, RPL36, RPL36A, RPL37, RPL37A, RPS10, RPS12, RPS14, RPS15, RPS15A, RPS2, RPS21, RPS24, RPS27, RPS28, RPS29, RPS3A, RPS4X, S1PR4, SEC62, SH3BGRL3, SPI1, SPIB, TCL1A, TLR10, TMA7, TMSB10, TOMM7, UCP2, ZFP36L1

Column: 12967_2022_3424_MOESM8_ESM.xlsx-C5-B-gene
Caption: A total of 203**8**  Additional file 8. Table S6. List of signature genes expressed in B cell subclusters, Related to Figure 4
Genes (400): ABCB9, ACADVL, ADI1, ALG14, ALG5, ANAPC11, ANKRD28, ANXA2, ANXA5, AQP3, ARF4, ARFGAP3, ARSA, ATOX1, ATP5F1A, ATP5F1C, ATP5MC1, ATP5MC3, ATP5ME, ATP5MF, ATP5MG, ATP5MJ, ATP5MK, ATP5PF, ATP6V0B, ATRAID, AURKAIP1, B2M, B4GALT3, B9D1, BAK1, BCKDK, BIK, BOLA3, BSCL2, BSG, BST2, C11orf24, C19orf38, CADM1, CALCOCO1, CALR, CALU, CANX, CAV1, CCDC167, CCDC88A, CCNC, CCND2, CCR10, CD27, CD320, CD38, CD59, CD63, CDC25B, CDK2AP2, CDV3, CEP128, CHID1, CHMP4B, CHPF, CHST12, CHST2, CITED2, CKAP4, CLPTM1L, CNKSR1, COPE, COPG1, COPZ1, COX5A, COX5B, COX6A1, COX6B1, COX6C, COX7A2, COX7B, COX8A, COXFA4, CPEB4, CPNE5, CRELD2, CSTB, CTSZ, CUTA, CXXC5, CYBA, CYC1, DAD1, DCPS, DDOST, DEF8, DERL1, DERL2, DERL3, DNAJB11, DNAJB9, DNAJC1, DNAJC3, DSTN, DUSP5, DYNLL1, DYNLRB1, EAF2, EDEM1, EDEM2, EIF2AK4, EIF2S2, ELOB, ERGIC3, ERLEC1, ERN1, FABP5, FBH1, FDX1, FKBP11, FKBP2, FNDC3B, FUCA2, FUT8, GADD45A, GAPDH, GAS6, GGH, GLRX, GMPPB, GNG5, GORASP2, GPAA1, GPRC5D, GSTM2, GSTP1, GUK1, GYG1, H1-10, H1-2, H2AZ1, HDLBP, HINT2, HLA-B, HM13, HMCES, HSP90B1, HSPA5, HYOU1, ICAM2, IDH2, IER3IP1, IFI27L1, IFI27L2, IFI30, IFNAR2, IGF1, IGLL5, IL6R, ISG20, ISOC2, ITGB1, ITGB7, ITM2A, ITM2C, JCHAIN, JPT1, JSRP1, KCNK6, KDELR1, KDELR2, KLF13, KRTCAP2, LAMP5, LAMTOR2, LDHB, LGALS1, LGALS3, LILRB4, LIME1, LMAN1, LMAN2, LMO4, LRPAP1, LRRC59, MAGED1, MAN1A1, MANEA, MANF, MCUR1, MEI1, MESD, MGAT1, MGAT2, MICOS10, MIF, MLEC, MPC1, MPST, MRPL22, MRPL23, MRPL37, MRPL40, MRPL43, MRPL57, MRPS15, MRPS24, MRPS34, MRPS6, MT1X, MTDH, MTHFD2, MYBL2, MYCBP, MYDGF, MZB1, MZT2B, NANS, NCLN, NDUFA1, NDUFA11, NDUFA13, NDUFA2, NDUFA3, NDUFA6, NDUFAB1, NDUFAF3, NDUFB1, NDUFB10, NDUFB11, NDUFB3, NDUFB4, NDUFB6, NDUFB7, NDUFC1, NDUFC2, NDUFS5, NDUFS6, NDUFS8, NDUFV2, NENF, NHERF1, NMRK1, NOP10, NUCB1, NUCB2, NUDT22, NXPE3, OS9, OST4, OSTC, P4HB, PARM1, PDCD5, PDIA3, PDIA4, PDIA5, PDIA6, PDK1, PDXK, PEBP1, PECAM1, PELI1, PERP, PHPT1, PIM1, PIM2, PLAAT4, PLD3, PLPP5, POU2AF1, PPIB, PRDM1, PRDX1, PRDX2, PRDX3, PRDX4, PRDX5, PREB, PRELID1, PSAP, PSMA5, PSMA6, PSMB1, PSMB2, PSMB3, PSMB6, PSMD8, PSME2, PYCR1, RABAC1, REEP5, RNASEH2C, ROMO1, RPL36AL, RPN1, RPN2, RPS19BP1, RPS27L, RRBP1, S100A10, S100A4, S100A6, SAR1B, SDC1, SDF2L1, SDF4, SEC11C, SEC13, SEC14L1, SEC24A, SEC24D, SEC61A1, SEC61B, SEC61G, SEL1L3, SELENOS, SELPLG, SEMA4A, SIL1, SLAMF7, SLC2A5, SLC35B1, SLC38A10, SLC38A5, SLC44A1, SLC7A5, SOCS3, SPATS2, SPCS1, SPCS2, SPCS3, SPN, SRM, SRP19, SRP72, SRPRB, SRSF9, SSR1, SSR2, SSR3, SSR4, ST6GALNAC4, STOML2, STT3A, STT3B, SUB1, TALDO1, TAP1, TAPBPL, TECR, TENT5C, TIFA, TIMM8B, TM9SF2, TMBIM6, TMED10, TMED2, TMED3, TMED5, TMED9, TMEM14C, TMEM184B, TMEM208, TMEM214, TMEM256, TMEM258, TMEM59, TNFRSF13B, TNFRSF17, TOR3A, TPST2, TRAM1, TRAM2, TRIB1, TUFM, TXN, TXNDC11, TXNDC15, TXNDC17, TXNDC5, TXNL4A, UAP1, UBE2G1, UBE2J1, UFD1, UQCR10, UQCRQ, VIM, VOPP1, VSIR, WARS1, WDR45, WIPI1, XBP1, YIF1A, YIF1B, YPEL3, ZBP1, ZBTB38, ZNF706, ZNG1A, ZNHIT1

Column: 12967_2022_3424_MOESM6_ESM.xlsx-Sheet1-Unnamed_1
Caption: TIGIT, ICOS, IL1R2, TNFRSF9, NCF4, IKZF2, VDR and MAGEH1 (Fig. 2F and Additional file **6**)  Additional file 6. Table S4. List of signature genes expressed in CD4+ Treg cell from diffrent studies
Genes (306): ACAA2, ACOX3, ACP5, ACSL4, ACTA2, ACTG2, ADAM10, ADAT2, ADPRH, AHCYL2, AKAP5, AKIP1, ARHGEF12, ARHGEF4, ARL6IP5, ATP13A3, ATP2C1, AURKA, BATF, BCL2L1, BIRC5, BMAL2, C5orf63, CABLES1, CACNB2, CADM1, CALM3, CARD16, CASP1, CASQ1, CAVIN3, CCNB2, CCR8, CD177, CD27, CD274, CD7, CDCA2, CDH24, CDK6, CEACAM1, CENPM, CEP55, CGA, CHRNA6, CHST2, CHST7, CIT, CLNK, CNIH1, COL9A2, CORO1B, COX10, CRADD, CREB3L2, CSF1, CSF2RB, CTLA4, CTSC, CTTNBP2NL, CX3CR1, CXCL13, CYB5B, CYP7B1, DCPS, DIRAS3, DLGAP5, DNPH1, DPYSL2, EBI3, ECEL1, EGLN1, EML2, ENTPD1, EPOP, ERI1, ETFA, ETV7, EVA1B, F5, FAAH2, FAIM2, FAM184A, FAS, FBXO45, FCRL3, FKBP1A, FLNB, FLVCR2, FNDC3B, FOXA1, FOXM1, FOXP3, FUCA2, GADD45A, GCNT1, GK, GLB1, GLCCI1, GLDC, GLRX, GNG4, GNG8, GRSF1, GSK3B, GTF3C6, GTSF1L, HADHB, HAP1, HAVCR2, HECW2, HIBCH, HIVEP3, HJURP, HOXA1, HPRT1, HPSE, HS3ST3B1, HSDL2, HTATIP2, ICA1, ICOS, IGFLR1, IKZF2, IKZF4, IL12RB2, IL17REL, IL1R2, IL21R, IL2RA, IL2RB, IL32, IL33R, IL36R, IL7, INPP1, INPP5F, ISOC1, ITFG1, JAK1, JAKMIP1, KAT2B, KIF14, KIF15, KLHDC7B, LAPTM4B, LAX1, LAYN, LEPR, LEPROT, LHFPL6, LIMA1, LMCD1, LRG1, LRRC61, LTA, LXN, LY75, MAGEH1, MALT1, MAP1LC3A, MAST4, MAT2B, MCCC2, MELK, METTL8, MGME1, MGST2, MICAL2, MINPP1, MKI67, MREG, MYL6B, MYO5C, NAB1, NCALD, NCAM1, NCF4, NCOA1, NDFIP2, NEMP2, NETO2, NFE2L3, NFYC, NHS, NPTN, NTNG2, NUSAP1, NXT2, OSBP2, PAK2, PAM, PANX2, PAQR4, PARD6G, PARK7, PCTP, PDCD1LG2, PDGFA, PEX3, PGM2, PHKA1, PIGU, PLA2G4C, PPM1G, PRDX3, PROB1, PTGIR, PTP4A3, PTPRJ, PTTG1, RAB15, RAD51AP1, RASAL1, RBKS, RCBTB1, RDH10, REXO2, RMI2, RNF145, RNF207, RRAGB, RYBP, SEC14L6, SEC24A, SECTM1, SEPTIN3, SGPP2, SH3RF2, SIRPG, SLC16A1, SLC25A12, SLC35E3, SLC35F2, SLC41A1, SMAD1, SNAP47, SOCS2, SOX4, SPATA24, SPATC1, SPATS2L, SSH1, SSTR3, STAC, STARD7, STRIP2, SYT11, TADA3, TAFA2, TBC1D8, TDRD3, TFRC, THADA, TIGIT, TM9SF2, TMA16, TMEM140, TMEM184C, TMOD1, TMPRSS3, TMPRSS6, TMT1A, TNFRSF18, TNFRSF4, TNFRSF8, TNFRSF9, TOR4A, TOX2, TP73, TPMT, TPP1, TPX2, TRAF3, TRIB1, TRIM16, TSLIG3B, TSPAN17, TSPAN5, TST, TTBK1, TTC22, TWIST1, USP51, UXS1, VANGL1, VDR, VWA5A, WDHD1, WDTC1, WHRN, WSB1, XKRX, YIPF1, YIPF6, ZBED2, ZBTB38, ZC3H12C, ZG16B, ZMAT3, ZMYND8, ZNF280C, ZNF280D, ZNF282, ZNF334, ZWINT

Column: 12967_2022_3424_MOESM6_ESM.xlsx-Sheet1-Unnamed_2
Caption: TIGIT, ICOS, IL1R2, TNFRSF9, NCF4, IKZF2, VDR and MAGEH1 (Fig. 2F and Additional file **6**)  Additional file 6. Table S4. List of signature genes expressed in CD4+ Treg cell from diffrent studies
Genes (419): ABI2, ACOT9, ACP5, ACSL4, ACTA2, ACTR3C, ADAM10, ADAT2, ADCY3, ADI1, ADORA2A, ADPRH, AFTPH, AKAP5, AKIP1, AKIRIN2, ALDH3A2, ANKRD10, APLP2, ARHGAP9, ARHGEF12, ARID5B, ARPC1A, ARPC1B, ARPP19, ASB2, ASXL2, ATOX1, ATP13A3, ATP1B1, ATP6V0A1, ATP6V1C2, BABAM2, BACH1, BATF, BBLN, BEX3, BIRC3, BST2, BTG3, C21orf91, C3AR1, C7orf25, CACYBP, CADM1, CALM3, CARD16, CASP1, CBX5, CCDC141, CCDC22, CCDC50, CCND2, CCNG2, CCR1, CCR4, CCR8, CD177, CD27, CD58, CD59, CD7, CD70, CD74, CD79B, CD80, CD82, CD83, CDIP1, CDKN1A, CDKN2A, CEACAM1, CKAP2, CLEC7A, CLIP1, CLNK, CMTM6, COG1, COL9A2, COMMD3, COPZ1, CORO1B, COX5A, CREB3L2, CREM, CSF1, CSF2RB, CTLA4, CTNNA1, CTNNB1, CTSA, CTSC, CTSD, CTTNBP2NL, CXCR3, CXCR6, DDB2, DDIT4, DDX24, DNPH1, DPYSL2, DUSP10, DUSP16, DUSP4, DYNC1I2, DYNLL1, DYNLRB1, EBI3, ECH1, EDARADD, EIF4H, ENO1, ENTPD1, EPSTI1, ERI1, ETV7, F5, FAM110A, FAM53B, FANCL, FANK1, FAS, FBLN7, FKBP1A, FMNL3, FOXO1, FOXP3, FYCO1, GABARAP, GABARAPL1, GABPB1, GADD45A, GADD45G, GALM, GAPDH, GATA3, GBP2, GBP4, GBP5, GCNT1, GK, GLRX, GOLGA8A, GOLGA8B, GOT2, GPI, GPX1, GRAMD2B, GRINA, GRN, GSTO1, GTF3C6, HACD1, HADHA, HADHB, HAVCR2, HDAC7, HDIP1, HERPUD1, HLA-DMA, HLA-DQA1, HNRNPLL, HPGD, HPRT1, HPSE, HSD17B10, HSPA1A, HSPA1B, HSPB1, HTATIP2, ICA1, ICAM3, ICOS, IFI6, IFNAR2, IGFLR1, IKZF2, IKZF4, IL10RB, IL12RB1, IL12RB2, IL1R1, IL1R2, IL21R, IL2RA, IL2RB, IL32, INPP1, INPP5F, IRF4, IRF5, IRF9, ISG15, ISOC1, KAT2B, KCNN4, KDM5B, KIF20B, KIF5B, LAIR2, LAP3, LAPTM4A, LAPTM4B, LASP1, LAT2, LAYN, LDLRAD4, LEPROT, LGALS3, LMBRD1, LMCD1, LOC389831, LRPAP1, LRRC61, LTA, LY75, LY75-CD302, LYST, MAF, MAGEH1, MAN1A2, MAP1LC3A, MAP2K3, MAPKAPK3, MAST4, MBOAT7, MCCC2, MCL1, MCM5, METTL8, MGAT1, MICAL2, MIIP, MRNIP, MRPS6, MX1, MYO1E, MYO5A, MYO5C, MZB1, NAB1, NAMPT, NAPA, NBR1, NCF4, NCOA3, NDFIP2, NDUFA13, NDUFC2, NDUFC2-KCTD14, NEDD9, NFAT5, NINJ1, NINJ2, NME3, NPC2, NPTN, NSF, NUDT5, OAS1, OAS3, OCIAD2, OS9, OTUD5, P2RY10, PAIP2, PAK2, PARK7, PCK2, PDE4A, PDIA6, PELI1, PGK1, PHACTR2, PHLDA1, PHPT1, PHTF2, PIM2, PIM3, PKM, PLEKHG2, PLTP, PMAIP1, POU2F2, PPM1G, PPP1CB, PRDM1, PRDX1, PRDX3, PRDX5, PRKAR1A, PRNP, PSEN1, PSMA2, PSMB1, PSMB3, PSMB6, PSMC2, PSMD11, PTP4A3, PTPRJ, PTTG1, RAB11FIP1, RAP1A, RBPJ, RCBTB1, RFX5, RGS1, RHBDD2, RHOC, RNF187, RPS27L, RTKN2, SAMSN1, SAT1, SCO2, SDC4, SDF4, SEC14L1, SEC61A2, SERPINB9, SERPINE2, SFT2D1, SGMS1, SGPP1, SGSH, SH2D2A, SH3BGRL, SIRPG, SLA, SLAMF1, SLC12A6, SLC16A1, SLC25A38, SLC35F2, SLC3A2, SLC41A1, SLC5A3, SMC4, SMPD3, SMS, SNX9, SOX4, SPATS2L, SPOCK2, SQSTM1, SRA1, SSH1, STAM, STAMBPL1, STARD7, SUMO1, SUOX, SURF4, SYNGR2, TBC1D4, TBC1D8, TET2, TFRC, THADA, TIGIT, TLK1, TM9SF2, TMEM154, TMT1A, TMX1, TNFAIP3, TNFRSF13B, TNFRSF18, TNFRSF1B, TNFRSF4, TNFRSF8, TNFRSF9, TNIP1, TNIP3, TNS3, TOM1, TOX, TOX2, TP53INP1, TPI1, TPMT, TPP1, TRAF1, TRAF3, TRIM69, TRPS1, TSPAN13, TSPYL2, TTN, TTYH3, TULP4, TYMP, UBE2L6, UBE2N, UCP2, UGP2, USP48, UXS1, VAV3, VCF1, VCP, VDR, VEZT, VMP1, VPS54, WDFY1, WDR83OS, WHRN, WSB1, YJEFN3, ZBED2, ZBTB32, ZC2HC1A, ZC3H12D, ZC3H7A, ZFP36L1, ZNF280C, ZNF292

Column: 12967_2022_3424_MOESM6_ESM.xlsx-Sheet1-Unnamed_3
Caption: TIGIT, ICOS, IL1R2, TNFRSF9, NCF4, IKZF2, VDR and MAGEH1 (Fig. 2F and Additional file **6**)  Additional file 6. Table S4. List of signature genes expressed in CD4+ Treg cell from diffrent studies
Genes (315): ABI3, ACOT9, ACP5, ACTN4, ACY3, ADAM28, AGPAT5, AHR, AKAP5, ANKRD28, ANKRD33B, APOBEC3H, ARHGAP18, ARHGEF12, ASB2, ATG2A, ATP13A3, ATP1B1, AURKA, B4GALT5, BACH1, BANK1, BANP, BARD1, BASP1, BATF, BCL2L11, BCL3, BMPR2, BTG3, C2CD4A, C3AR1, CADM1, CAMK1, CARD16, CASTOR2, CCDC50, CCDC6, CCL4L2, CCNG2, CCR6, CCR8, CCR9, CD177, CD38, CD58, CD70, CD74, CD82, CD83, CDK14, CDK2AP1, CEP55, CEP76, CHSY1, CLEC7A, COBLL1, COL5A1, COL5A3, COL9A2, CPNE7, CRADD, CRLF2, CST3, CST7, CTLA4, CTNNA1, CTNNAL1, CTSC, CTSH, CTTNBP2NL, CXCR6, CXXC5, DAPP1, DIRAS3, DNAH8, DNPH1, DUSP10, DUSP16, DUSP4, EBI3, EEF2K, EIF4G3, ENTPD1, EPSTI1, EVI2A, F2R, F5, FABP5, FAM124B, FAM167B, FAM43A, FANK1, FAS, FCRL3, FHIP2A, FLT3, FOXO1, FOXP3, FRMD4B, FURIN, GALM, GBP2, GBP5, GCHFR, GCNT1, GDE1, GFOD1, GK, GLCCI1, GNA15, GPR137B, GRAMD1B, GRAMD2B, GRAMD4, GSTA4, GZMA, GZMB, GZMK, H2BC12, HACD1, HAVCR2, HBA1, HBA2, HBB, HDAC9, HERPUD1, HLA-DMA, HLA-DMB, HLA-DPA1, HLA-DPB1, HLA-DQA1, HLA-DQA2, HLA-DQB1, HLA-DRA, HLA-DRB1, HLA-DRB5, HNRNPLL, HPGD, HS3ST3B1, HSPA12A, ICA1, ICOS, IFI44, IKBIP, IKZF2, IL12RB2, IL18, IL1R1, IL1R2, IL2RA, IL2RB, IL7, INAFM2, INPP1, IQGAP1, KAT2B, KCNK5, KDM5B, KNL1, KPNA2, LAG3, LAIR2, LAX1, LAYN, LDLRAD4, LGALS3, LGR4, LMCD1, LMNB1, LRIG1, LRRFIP2, LY86, LYST, MAF, MAGEH1, MAP1LC3A, MAP3K8, MAST4, MCAM, MCF2L2, MEF2C, MEF2D, MGST2, MKI67, MME, MMRN1, MMUT, MS4A1, MSC, MT1E, MXD4, MYL6B, NAMPT, NBPF14, NCALD, NCAPH, NCF4, NEDD4, NIBAN1, NIPAL2, NKG7, NKRF, NMB, NPC1, NPTX2, OSBPL6, OTULIN, PARD6G, PARP14, PARVB, PDCD1, PDE4A, PEAK1, PFKFB3, PHLDA1, PHTF1, PHTF2, PIK3R3, PLAGL2, PLEKHG2, PLIN2, PMAIP1, PMCH, PRDM1, PRF1, PROK2, PTMS, PTPN22, PTPRJ, PYHIN1, RAB11FIP1, RAB8B, RBBP8, RBPJ, REL, RGS1, RHBDD2, RHOC, RNF19A, RORA, RTKN2, RUNX3, SAMSN1, SAR1B, SAT1, SCIMP, SEC14L1, SEPTIN11, SETBP1, SETD7, SGMS1, SGPP2, SH2D2A, SLA, SLAMF1, SLC1A4, SLC2A5, SLC35F2, SLC6A6, SLC7A5, SLCO4A1, SMC4, SMCO4, SMOX, SMS, SPATS2L, SPINK2, SPPL2A, ST8SIA4, STAM, TBC1D4, TBC1D8, TBXAS1, TENT5C, TESC, TET2, TIGIT, TMED8, TMEM154, TMEM273, TMT1A, TNFRSF18, TNFRSF1B, TNFRSF4, TNFRSF9, TNIK, TOX, TOX2, TPM4, TRAF3, TRIB1, TRPS1, TSC22D1, TTC7A, TTN, TUBA3D, TUT7, TYMP, UHRF2, USP12, USP28, VAV3, VDR, VSTM4, YARS1, ZBTB32, ZBTB38, ZC2HC1A, ZC3H12D, ZEB2, ZNF282, ZNF292, ZNF620, ZNF667
